Paper: PMC12114396
Gene lists read by software from the paper's tables and supplementary files (Rummagene). Names were converted to human gene symbols, whatever the organism studied; row order is not kept.

Column: microorganisms-13-00970.nxml-Table_1-Product_Code
Genes (11): F12, F2, ATP5PF, F5, F8, F10, F3, F11, F9, SLC10A4, F7
